Paper: PMC8971933
Gene lists read by software from the paper's tables and supplementary files (Rummagene). Names were converted to human gene symbols, whatever the organism studied; row order is not kept.

Column: Table1.XLSX-NCBI-gene_result-Symbol
Caption: Click here for additional data file
Genes (1601): AAMP ABCA1 ABCC4 ABCG1 ABCG2 ABL1 ACE ACE2 ACHE ACKR1 ACKR3 ACTA2 ACTG1 ACVR1 ACVR1B ACVRL1 ADA2 ADAM10 ADAM12 ADAM15 ADAM17 ADAM28 ADAM33 ADAM8 ADAM9 ADAMTS1 ADAMTS10 ADAMTS13 ADAMTS2 ADAMTS4 ADAMTS5 ADAMTS7 ADAMTS8 ADAMTS9 ADAMTSL4 ADD3 ADGRA2 ADGRA3 ADGRB1 ADGRB2 ADGRB3 ADGRE2 ADGRE5 ADGRG1 ADGRG6 ADGRL4 ADIPOQ ADM ADM2 ADORA2B ADORA3 ADRB2 ADTRP AEBP1 AFDN AFP AGER AGGF1 AGK AGO1 AGO2 AGR2 AGRN AGT AGTR1 AGTR2 AHR AHSA1 AIF1 AIMP1 AIRE AKAP12 AKIP1 AKIRIN2 AKT1 AKT2 AKT3 ALDH2 ALKBH3 ALOX12 ALOX15 ALOX5 AMOT AMOTL1 AMOTL2 ANG ANGPT1 ANGPT2 ANGPT4 ANGPTL1 ANGPTL2 ANGPTL3 ANGPTL4 ANGPTL6 ANGPTL7 ANKZF1 ANPEP ANTXR1 ANTXR2 ANXA1 ANXA2 ANXA2R ANXA3 APELA APEX1 APLN APLNR APOA1 APOB APOD APOE APOH APOL3 APOLD1 APP AQP1 AQP5 AR ARC AREG ARF6 ARFGEF1 ARFGEF2 ARHGAP22 ARHGAP24 ARL6IP5 ARMS2 ARNT ARRB1 ART1 ARTN ASAP1 ATAD2 ATF2 ATF4 ATG7 ATOX1 ATP2B4 ATP5F1B ATP5IF1 ATP6AP2 ATP7A AXL B2M B4GALNT1 B4GALT1 BACH1 BAD BAIAP2 BAIAP2L1 BAIAP2L2 BAIAP3 BCAR1 BCAR3 BCAS3 BCL2 BCL2L1 BCL2L11 BCL9 BCR BDKRB1 BDKRB2 BDNF BECN1 BGN BIRC5 BMI1 BMP10 BMP2 BMP4 BMP6 BMP7 BMPER BMPR1A BMPR2 BMX BRAF BRCA1 BRCC3 BRD7 BRF1 BRF2 BRMS1 BSG BTG1 C1GALT1 C1QTNF6 C3 C3AR1 C5 C5AR1 CA9 CADM1 CADM2 CALCA CALCRL CALD1 CALR CAMP CAPN2 CAPN6 CARD10 CASP3 CASP5 CASP8 CAST CAV1 CBL CBX4 CCBE1 CCDC134 CCDC88A CCK CCKBR CCL11 CCL14 CCL17 CCL18 CCL19 CCL2 CCL20 CCL21 CCL22 CCL23 CCL24 CCL28 CCL3 CCL5 CCL7 CCM2 CCN1 CCN2 CCN3 CCN4 CCN6 CCND1 CCND3 CCR10 CCR2 CCR3 CCR4 CCR6 CD14 CD151 CD160 CD163 CD24 CD248 CD274 CD276 CD34 CD36 CD3G CD40 CD40LG CD44 CD55 CD63 CD74 CD82 CD93 CDC42 CDC42EP2 CDC50A CDCA5 CDH1 CDH11 CDH13 CDH17 CDH2 CDH5 CDK1 CDK2AP1 CDK5 CDK6 CDK8 CDKN1A CDKN2A CEACAM1 CEACAM6 CEBPB CELA1 CEMIP2 CENPU CFH CFL1 CGB3 CHGA CHI3L1 CHRDL1 CHRNA1 CHRNA7 CHUK CIB1 CIP2A CITED2 CKS1B CLDN1 CLDN10 CLDN5 CLEC14A CLIC1 CLIC4 CLOCK CLTC CLU CMA1 CMKLR1 CNMD CNOT2 CNPY2 COL15A1 COL18A1 COL1A1 COL22A1 COL4A1 COL4A2 COL4A3 COL4A5 COL4A6 COL5A1 COL6A3 COL7A1 COL8A1 COL8A2 COX4I2 COXFA4L2 CPEB1 CPEB4 CREB1 CREB3L1 CREBBP CRH CRIM1 CRIP2 CRIPTO CRP CRYAB CSF1 CSF2 CSF3 CSK CSNK2A1 CSPG4 CTBP1 CTH CTHRC1 CTLA4 CTNNB1 CTSB CTSD CTSH CTSL CTSS CTSV CTTN CUL1 CUL3 CUL4B CX3CL1 CX3CR1 CXCL1 CXCL10 CXCL11 CXCL12 CXCL13 CXCL14 CXCL16 CXCL17 CXCL2 CXCL5 CXCL8 CXCR1 CXCR2 CXCR3 CXCR4 CYBA CYBB CYP1B1 CYP2C9 CYP2J2 CYP4Z1 CYTH2 DAB2IP DAG1 DAND5 DAO DAPK1 DCN DCP2 DDAH1 DDAH2 DDR1 DDR2 DEFA1 DEFA3 DEK DEPDC1 DESI2 DHX32 DHX9 DICER1 DIRAS3 DKC1 DKK1 DKK2 DKK3 DKK4 DLC1 DLL1 DLL4 DLX4 DMBT1 DMP1 DNM2 DOCK1 DOT1L DPP4 DST DUSP1 DUSP2 DYNC2H1 E2F1 E2F2 E2F7 E2F8 EBAG9 EBI3 ECM1 ECSCR EDIL3 EDN1 EDNRA EDNRB EEF2K EFEMP1 EFNA1 EFNA3 EFNA4 EFNB2 EGF EGFL6 EGFL7 EGFR EGLN1 EGLN3 EGR1 EGR3 EHD1 EIF2AK3 EIF3E EIF4E EIF4EBP1 EIF5A2 ELAVL1 ELK3 ELMO1 EMC10 EMILIN1 EMILIN2 EMP2 ENAH ENG ENPEP ENPP2 EOGT EP300 EPAS1 EPCAM EPGN EPHA1 EPHA2 EPHA3 EPHB1 EPHB2 EPHB3 EPHB4 EPN1 EPN2 EPO EPOR EPX ERAP1 ERBB2 EREG ERG ERN1 ERO1A ESM1 ESR1 ESR2 ESRRA ETS1 ETS2 ETV1 ETV4 ETV5 ETV6 EWSR1 EYA1 EZH2 EZR F11R F12 F2 F2R F2RL1 F3 F7 FABP4 FABP5 FAM3A FAP FAS FASLG FASN FBLN1 FBLN5 FBXO22 FBXW7 FECH FERMT2 FERMT3 FEZF2 FGD5 FGF1 FGF10 FGF16 FGF18 FGF2 FGF21 FGF6 FGF7 FGF8 FGFBP1 FGFR1 FGFR2 FGFR3 FGFRL1 FGL1 FGL2 FILIP1L FKBP4 FKBP5 FKBPL FLG FLI1 FLNA FLT1 FLT4 FMNL3 FMOD FMR1 FN1 FOLH1 FOS FOSL1 FOXC1 FOXC2 FOXD3 FOXF1 FOXJ2 FOXK1 FOXM1 FOXO1 FOXO3 FOXO4 FOXP3 FOXR2 FPR1 FPR2 FRAT1 FRG1 FSCN1 FSHR FST FSTL1 FSTL3 FURIN FUT1 FUT2 FUT3 FZD10 FZD4 FZD5 FZD7 GAB1 GAB2 GABARAPL1 GABPB1 GADD45A GAL GALR2 GAPDH GAS6 GATA2 GATA4 GATA6 GC GCG GDF15 GDF2 GDF5 GDF6 GDNF GFPT1 GH1 GHR GHRL GHSR GIPC1 GIT1 GJA5 GJB1 GJB2 GLCE GLI1 GLI3 GLO1 GLUL GNA13 GNAI1 GNAI3 GOLPH3 GP1BA GPER1 GPI GPLD1 GPNMB GPR15 GPR4 GPR55 GPSM2 GPX1 GREM1 GRHL3 GRK1 GRK2 GRK4 GRM8 GRN GRP GRPR GSK3B GSTM1 GTF2I H2AX HABP2 HAND1 HAND2 HBEGF HDAC1 HDAC3 HDAC4 HDAC5 HDAC7 HDAC9 HDC HDGF HECW2 HES1 HEY1 HGF HGS HHEX HHIP HIF1A HIF3A HIPK1 HIPK2 HIPK3 HIVEP3 HK2 HLA-G HMGA1 HMGA2 HMGB1 HMOX1 HNF4A HNRNPK HOXA3 HOXA5 HOXA7 HOXB13 HOXB3 HOXB7 HOXB9 HOXD3 HPSE HPSE2 HRAS HRG HRH1 HRNR HSP90AA1 HSP90AB1 HSPA5 HSPA9 HSPB1 HSPB6 HSPG2 HTATIP2 HTR1B HTR4 HTRA1 HYAL1 IBSP ICAM1 ID1 ID2 ID3 ID4 IDH1 IDH3A IFI27 IFNAR1 IFNB1 IFNG IGF1 IGF1R IGF2 IGF2BP3 IGFBP1 IGFBP2 IGFBP3 IGFBP4 IGFBP5 IGFBP6 IGFBP7 IL10 IL11 IL12A IL12B IL15 IL17A IL17F IL17RD IL18 IL19 IL1A IL1B IL1R1 IL2 IL20 IL22 IL25 IL27 IL27RA IL3 IL33 IL33R IL34 IL37 IL4 IL6 IL6R IL9 ILF3 ILK ING1 ING3 ING4 INHA INHBA INS INSL3 INSR IQGAP1 IQSEC1 IRS1 IRX1 IRX3 ISG20 ISL1 ISM1 ITGA1 ITGA2 ITGA3 ITGA4 ITGA5 ITGA6 ITGA9 ITGAV ITGAX ITGB1 ITGB1BP1 ITGB2 ITGB3 ITGB4 ITGB5 ITGB8 JAG1 JAK1 JAK2 JAM3 JCAD JMJD6 JMJD8 JUN JUNB JUP KCNJ16 KCNK5 KDM1A KDM2A KDM3B KDM4D KDM5A KDM7A KDR KIF13B KIT KITLG KL KLF2 KLF4 KLF5 KLF6 KLF8 KLHL20 KLK1 KLK14 KLK3 KLK4 KLK5 KLRK1 KNG1 KRAS KRIT1 KRT1 KRT17 KRT18 KRT19 L1CAM LACTB LAMA3 LAMA4 LAMA5 LAMB1 LAMB2 LAMC1 LAMTOR5 LAPTM4B LARP6 LAT LAT2 LATS1 LATS2 LCN2 LEF1 LEP LEPR LGALS1 LGALS3 LGALS3BP LGALS8 LGALS9 LGMN LGR5 LIFR LIMA1 LIMK1 LIMK2 LMO2 LOX LOXL2 LOXL4 LPA LPAR1 LPIN1 LRG1 LRP1 LRP5 LRP6 LRRC4 LTA LTB4R2 LTO1 LYVE1 MACC1 MAGEC2 MAGED1 MANF MAP2K3 MAP2K5 MAP3K14 MAP3K2 MAP3K3 MAP3K5 MAP3K6 MAP3K7 MAP4K4 MAPK1 MAPK14 MAPK3 MAPK7 MAPK8 MAPK9 MAPT MAS1 MATN3 MCAM MCU MDK MDM2 MECP2 MED1 MED28 MEF2A MEF2B MEF2C MEF2D MEIS1 MEOX2 MERTK MEST MET METAP2 MFGE8 MFSD2A MGAT5 MGP MIA3 MICAL2 MIF MINAR1 MKI67 MME MMP1 MMP10 MMP11 MMP12 MMP13 MMP14 MMP15 MMP19 MMP2 MMP26 MMP3 MMP7 MMP8 MMP9 MMRN2 MORC2 MOV10 MPDZ MPO MRC1 MSI1 MSN MSR1 MTA1 MTDH MTF1 MTOR MUC1 MUC4 MXRA8 MYB MYC MYDGF MYH9 MYOF NAA10 NAA15 NAMPT NANOG NAXE NBR1 NCAM1 NCBP2AS2 NCF4 NCK1 NCOA1 NCOA3 NDNF NDP NDRG1 NDRG4 NDUFA13 NDUFC2 NECTIN4 NEK2 NES NET1 NEU1 NF1 NF2 NFAT5 NFATC1 NFATC2 NFE2L2 NFE2L3 NFKB1 NFKB2 NFKBIB NFYA NGF NGFR NIBAN2 NKX2-8 NLRX1 NME1 NME2 NOD1 NODAL NOL7 NOS2 NOS3 NOTCH1 NOTCH3 NOTCH4 NOX1 NOX4 NOX5 NPAS4 NPPB NPR1 NR1H2 NR1H3 NR2E1 NR2F2 NR3C1 NR4A1 NR5A1 NRARP NRAS NRCAM NRG1 NRG2 NRG4 NRP1 NRP2 NT5E NTN1 NTN4 NTRK1 NTRK2 NTS NUCLEOLIN NUDCD1 NUDT16 NUS1 OGN OLIG2 OLR1 ONECUT2 OR10J1 OR10J5 ORM1 OS9 OSM OTULIN OTX1 OVOL2 P2RX7 P2RY1 P4HA2 PAEP PAIP2 PAK1 PAK4 PAPPA2 PAPSS1 PARK7 PARVA PAX2 PBX3 PCDH10 PCDH8 PCGF2 PCK1 PCNA PCNT PCOLCE PDCD10 PDCD4 PDCD6 PDCD6IP PDCL3 PDE2A PDE3B PDE4A PDGFA PDGFB PDGFC PDGFRA PDGFRB PDHA1 PDK1 PDK2 PDLIM7 PDPK1 PDPN PDZK1 PEBP1 PECAM1 PF4 PFKFB3 PGF PGK1 PGR PHB1 PHIP PI16 PI4K2A PIK3C2A PIK3CA PIK3CB PIK3CD PIK3CG PIK3R2 PIK3R3 PIK3R6 PIM3 PIN1 PINX1 PIWIL1 PKD1 PKM PKN3 PKNOX1 PLA2G10 PLA2G2A PLA2G3 PLA2G4A PLA2G6 PLAT PLAU PLAUR PLCD3 PLCE1 PLCG1 PLD1 PLD2 PLG PLK2 PLVAP PLXDC1 PLXDC2 PLXNA1 PLXNA4 PLXNB1 PLXND1 PML POFUT1 POLR1H POSTN POU1F1 POU5F1 PPARA PPARD PPARG PPARGC1A PPARGC1B PPIA PPIAL4E PPIB PPP1R12A PPP1R16B PPP1R1B PPP2CA PPP3CA PRC1 PRCP PRDX1 PRELP PRKAA1 PRKAA2 PRKACA PRKCA PRKCB PRKCD PRKCG PRKD1 PRKD2 PRKX PRL PRND PRNP PROK1 PROK2 PROKR1 PROKR2 PROM1 PROX1 PRRX1 PSG9 PSME3 PTAFR PTCH1 PTEN PTGER2 PTGER3 PTGER4 PTGIR PTGIS PTGS1 PTGS2 PTHLH PTK2 PTK2B PTK7 PTN PTP4A3 PTPN1 PTPN14 PTPN23 PTPN3 PTPRB PTPRD PTPRJ PTPRK PTPRM PTTG1 PTX3 PXDN PXN RAB37 RAB5A RAB7A RAC1 RACK1 RAD50 RAF1 RAMP1 RAMP2 RAMP3 RAP1A RAP1B RAP2B RAPGEF3 RARRES1 RARRES2 RASA1 RASAL2 RASGRP1 RASGRP3 RASIP1 RB1 RBMS3 RBPJ RCAN1 RCAN2 RCBTB1 REC8 RECK REG1A RELA RELB REM2 RET RETN RETNLB RGCC RGMA RHOA RHOB RHOC RHOJ RICTOR RIGI RLN1 RLN2 RMDN3 RND3 RNF213 RNH1 ROBO1 ROBO3 ROBO4 ROCK1 ROCK2 RORA RPL29 RPS15A RPS6KB1 RPSA RPTOR RRAS RRM2 RSPO3 RTN4 RUNX1 RUNX2 RUNX3 S100A1 S100A10 S100A13 S100A16 S100A4 S100A6 S100A7 S100A9 S1PR1 S1PR2 S1PR3 SAA1 SALL1 SARAF SARS1 SASH1 SAT1 SCAF1 SCAMP1 SCARB1 SCEL SCG2 SCUBE1 SCUBE2 SCUBE3 SDC1 SDC4 SDCBP SEMA3A SEMA3D SEMA3E SEMA3F SEMA3G SEMA4A SEMA4C SEMA4D SEMA5A SEMA6A SEMA6D SENP1 SEPTIN2 SEPTIN6 SEPTIN7 SEPTIN9 SERPINA12 SERPINA4 SERPINB5 SERPIND1 SERPINE1 SERPINF1 SERPINH1 SETD2 SETD7 SFRP1 SFRP2 SFRP4 SGK3 SH2D2A SHB SHC1 SHH SHROOM2 SIRT1 SIRT2 SIRT6 SIX1 SIX4 SKI SKP2 SLC12A6 SLC16A1 SLC2A1 SLC2A3 SLC2A4 SLC39A12 SLC39A4 SLC4A4 SLC7A11 SLC8A1 SLC8A2 SLC9A1 SLIT2 SLIT3 SMAD1 SMAD3 SMAD4 SMAD6 SMARCA4 SMN1 SMOC2 SMPD3 SMYD1 SNAI2 SND1 SOCS1 SOCS3 SOCS5 SOD1 SOD2 SOX17 SOX18 SOX4 SOX6 SP1 SP100 SPAG9 SPARC SPARCL1 SPHK1 SPHK2 SPINK5 SPON2 SPP1 SPRED1 SPRY1 SPRY2 SPTBN1 SQSTM1 SRC SRCIN1 SREBF1 SRF SRPK1 SRPK2 SRPX2 SST SSTR2 ST3GAL5 ST8SIA1 STAB1 STAB2 STARD13 STAT1 STAT3 STAT5B STC1 STIM1 STIP1 STK11 STK4 STUB1 SUFU SULF1 SULF2 SVBP SYK SYNJ2BP TAC1 TAC4 TACR1 TACSTD2 TAF6 TAL1 TBK1 TBX1 TBX21 TBX3 TBX4 TBXA2R TBXAS1 TEAD1 TEAD4 TEK TERF2 TERT TFAM TFCP2 TFF1 TFF3 TFPI2 TGFA TGFB1 TGFB2 TGFBI TGFBR1 TGFBR2 TGFBR3 TGFBR3L TGM2 TGS1 THBD THBS1 THBS2 THBS4 THSD7A THY1 TIA1 TIE1 TIMP1 TIMP2 TIMP3 TIPE2 TJP1 TK1 TLN1 TLR2 TLR3 TLR4 TLR5 TLR6 TLR9 TM4SF5 TMEM100 TMEM204 TMEM215 TMEM8B TMIGD2 TMSB4X TNC TNF TNFAIP2 TNFAIP3 TNFAIP6 TNFRSF11B TNFRSF12A TNFRSF1B TNFRSF25 TNFSF10 TNFSF11 TNFSF12 TNFSF15 TNMD TNNI2 TP53 TP53BP1 TP63 TP73 TPCN2 TPPP TPSAB1 TPX2 TRAF6 TREX1 TRHDE TRIB3 TRIM56 TRPC3 TRPC4 TRPC5 TRPC6 TRPM2 TRPS1 TRPV1 TSC2 TSGA10 TSHR TSLP TSPAN12 TSPAN8 TSPO TTR TUSC2 TWIST1 TXN TXNIP TXNRD1 TYMP UBA3 UBE2O UBP1 UCHL1 UHRF1 UNC5B UQCRB USP11 USP20 USP22 USP28 UTP14A VANGL1 VASH1 VASH2 VASN VAV2 VAV3 VCAM1 VCAN VCL VEGFA VEGFB VEGFC VEGFD VEZF1 VHL VIM VKORC1 VTN VWF WARS1 WASF2 WIF1 WNK1 WNT1 WNT5A WNT7A WNT7B WT1 WWOX WWTR1 XAGE1A XBP1 XIAP XRCC1 YAP1 YARS1 YBX1 YJEFN3 ZC3H12A ZEB1 ZFP36 ZG16B ZMYND10 ZNF24 ZNF304 ZNF580

Column: Table1.XLSX-MSigDB-ANGIOGENESIS
Caption: Click here for additional data file
Genes (48): ACVRL1 AGGF1 AMOT ANG ANGPTL3 ANGPTL4 ATP5IF1 BTG1 C1GALT1 CANX CDH13 CHRNA7 COL4A2 COL4A3 CXCL8 EGF EMCN EPGN ERAP1 FOXO4 HTATIP2 IL17F IL18 MYH9 NF1 NOTCH4 NPPB NPR1 NUCLEOLIN PF4 PLG PML PROK2 RHOB RNH1 ROBO4 RUNX1 SCG2 SERPINF1 SHH SPHK1 SPINK5 STAB1 TGFB2 THY1 TNFSF12 TNNI3 VEGFA
